Paper: PMC12094638
Source: Rummagene, which extracts columns of genes from supplementary tables. Genes are given as human symbols even where the study used another organism, and not in the table's order.

Column: S0033291725000480sup002.docx-6-outcome
Genes (16): IFNGR1, IL10RB, IL12B, IL12RB1, IL12RB2, IL17F, IL17RA, IL2, IL21, IL23R, IL4R, IL5, IL5RA, IL6R, IL9, TGFB1

Column: S0033291725000480sup002.docx-7-outcome
Genes (17): IFNGR1, IL10RB, IL12B, IL12RB1, IL12RB2, IL13RA1, IL17F, IL17RA, IL2, IL21, IL23R, IL4R, IL5, IL5RA, IL6R, IL9, TGFB1

Column: S0033291725000480sup002.docx-9-EXPOSURE
Genes (18): IFNGR1, IL10RB, IL12B, IL12RB1, IL12RB2, IL13RA1, IL17F, IL17RA, IL2, IL21, IL22RA1, IL23R, IL4R, IL5, IL5RA, IL6R, IL9, TGFB1

Column: S0033291725000480sup002.docx-10-Exposure
Genes (19): IFNGR1, IFNGR2, IL10RB, IL12A, IL12B, IL12RB1, IL12RB2, IL13, IL17RA, IL21, IL23A, IL2RA, IL4, IL4R, IL5, IL5RA, IL6, IL9, TGFB1
